Paper: PMC11096107
Source: Rummagene, which extracts columns of genes from supplementary tables. Genes are given as human symbols even where the study used another organism, and not in the table's order.

Column: 41588_2024_1735_MOESM3_ESM.xlsx-Supplementary_Table_1-Unnamed_6
Genes (14): ABHD2, ACAN, AEN, AGBL1, AKAP13, DET1, FANCI, HAPLN3, ISG20, KLHL25, MFGE8, MRPS11, NTRK3, RHCG

Column: 41588_2024_1735_MOESM4_ESM.xlsx-Fig_1e-Gene; 41588_2024_1735_MOESM9_ESM.xlsx-Sheet1-Gene
Genes (7): DUOX2, NKX2-1, PAX8, SLC5A5, TG, TPO, TSHR
